Paper: PMC5517520 (part 34 of 64)
Source: Rummagene, which extracts columns of genes from supplementary tables. Genes are given as human symbols even where the study used another organism, and not in the table's order.

Column: 41598_2017_5960_MOESM5_ESM.xlsx-Supplementary_Table_5-Unnamed_258
Caption: (PKSP) search to identify novel putative substrates of these kinases. The resulting search produced 1234**5**  Supplementary Table 5
Genes (732): RHOBTB2, APBA3, AFF3, RHBDL1, CACNG8, IGLL1, TIAM1, PUM2, PRDM2, SRSF6, SACK1D, ROBO4, FAM124A, PHF1, NPR1, BIRC6, GJA1, CHIC1, MYO18A, MAP3K11, GPATCH8, BTK, AMBRA1, DYRK1A, AHNAK, CDC42EP2, KLHDC7A, HRH4, ARHGEF6, RIMS1, POU4F2, PRB1, RBM39, SOWAHB, RBM15B, ARHGAP31, NHS, MTUS1, SYNE1, RBBP8NL, NKX6-1, ANKHD1-EIF4EBP3, CCDC88C, CUX2, GLCCI1, H2BC1, WNK1, SP8, THRAP3, KIAA0232, SRSF1, NAA35, DACT1, SRRM5, SNRNP27, ZFP36L2, NOLC1, CXorf65, SCGB1D4, FANCD2, KRT24, TMED8, BMP6, EEF1B2, PNMA8A, MBTPS2, MEX3C, SLC6A12, BLTP3B, ZNF512, P2RY1, CYFIP2, IRS1, BPTF, ZDHHC8, GTF2IRD1, CXXC4, FZD10, ZCCHC10, MLLT6, OSBPL10, BDP1, ARK2N, C1orf198, EPB41L3, DAPK1, MAP3K7, SYDE1, TMEM40, PDE2A, RALGAPA1, ARGLU1, FAM90A8, ROBO3, MICAL3, ZNF395, METTL16, ADD1, MAST2, FAM133A, DUSP16, CYFIP1, ZC3H18, KIN, PWP1, AKAP10, SRSF11, ATP2B2, MACF1, SON, SRRM2, ARHGAP33, FBXL8, E2F4, MED19, SYNGR3, SMC1A, KIF1A, EVC2, HEXIM1, MTMR14, SPRED3, ATP8B4, TNN, JARID2, FBXO16, LLGL2, IL1A, TRA2A, ARHGAP20, CHD4, SH2B2, MEX3B, NKAPD1, ZNF106, ANKRD11, RTF2, LAMA5, EZHIP, FBRS, CACNA1I, C12orf43, HMGXB4, FCHO2, PRP4K, SRSF5, BHLHE22, BRWD3, RANBP10, ERF, PRUNE2, BTBD3, UBE2QL1, ARHGAP6, CKAP4, ESCO2, LZTS2, DIP2B, AKNAD1, MAPRE2, PHF6, NFE2L1, CACNG4, SYTL2, MED12L, SYN2, NRG3, PRG4, CNPY3, ZDHHC5, CGNL1, KDM6B, BMP1, PNN, PAK6, SIGLEC9, ELOF1, WHAMM, TNRC18, TTC14, LIMA1, SP4, PRB2, HEG1, CERCAM, TRO, CHD9, MFSD2B, TMEM131L, BRD1, PLXNB2, DDX50, EIF2AK3, SLF2, SCHIP1, TRIO, TRPV5, SOSTDC1, LRIG2, SRSF10, CCNT2, TMCC2, GJA5, CDC14B, MLLT3, ORAI1, MTSS2, VPS37A, DNAI7, KIAA1671, SYBU, CDRT4, MAP9, NR1D1, PRICKLE3, SNRNP70, KMT2C, JMJD6, DSP, H2BC18, TDRD7, MYO18B, PNPLA1, SRSF3, ARHGAP45, ZNF609, DGKZ, MTERF3, TANC1, NKTR, PRICKLE1, HIRIP3, FER1L6, ARID1B, GATA2, GRAMD1A, EPHB6, FAM90A10, H2BC15, NRG2, TBC1D1, CACNG2, CHD2, LURAP1L, ADRM1, SRRM1, PRR19, MAZ, AMMECR1, TBX3, AHCTF1, MEIOSIN, RCC1L, C7, FBLL1, SFSWAP, GANAB, SCN3A, NKAPL, CAMTA2, CELF1, RALGDS, BRCA2, LTAP1, SIPA1L1, ATN1, RPS6KA2, TAF1B, EIF4ENIF1, OSBPL8, NAT10, AHNAK2, REEP1, PDS5B, ZDHHC7, KCNA4, BICD1, DDX46, ZNF318, NOP56, FAM90A26, MEX3A, C2CD4C, CHD8, HOXA3, H2BC14, ACIN1, GREB1L, SPECC1L, DOCK2, DDX39A, WDR88, TRAM1L1, NEXMIF, RAI1, SALL1, MED1, DCAF5, ZSWIM8, SCAF1, PRICKLE2, FBXL12, CDH3, APOB, CBX2, ARHGEF17, KIF3B, CFAP47, DCANP1, PALM3, H2BC12L, HIVEP3, CFAP97, ARHGAP21, CABIN1, ZC3H3, DUSP8, SCN9A, PXK, PKN1, ARHGAP32, POU6F2, RIF1, NAV3, SMG1, USH2A, TSEN54, FAM153A, KIF3A, CLIP4, TPR, TMEM132E, LUC7L3, ZNF503, RCSD1, TCF20, SGCZ, SUPT3H, MPRIP, ZBTB4, DACH1, ZCCHC17, CABP4, OBP2B, RPS16, NOL8, POU2F2, FAM193B, PLEKHO1, PPARGC1B, VCF1, RSRP1, SH3PXD2A, ASIP, PHRF1, H2BC5, ZMYM2, ZNF692, VPS13A, CD8B2, HDGFL2, TNKS, BICRA, SETD1A, KRT16, FLNC, AFF1, PHACTR2, SREK1, PNISR, CEP20, ZNF500, KCNT2, PIEZO2, AKAP9, MUC16, PCIF1, ANKS4B, PNMA3, ATXN7L1, NOTCH2, NRXN3, H2AC1, ARL6IP4, OTX1, NOL4, TMC2, MAGEA10, GREB1, SRSF2, CECR2, H2BC9, NSD2, HELZ, LUC7L, RREB1, TUB, KRT72, SCAF8, PLEKHN1, ZEB2, ZNF865, SALL2, KIF21A, TUT7, WNK2, ATXN7, EHMT1, CUL4B, PCDH15, IQSEC1, TBC1D10B, CACNA1B, MAP7, HOXD4, APOA5, BRDT, ZFC3H1, ZRANB2, TRPM3, FDX1, FARP1, FAM90A9, SRRM3, MAPK15, PARP1, UBR4, UBTFL1, PHLDB1, SORBS1, TSLIG3B, CRTC2, SIM1, KLF4, EHBP1L1, ZNF703, PAK5, OLFM4, CYS1, NADK, DMAP1, E2F8, ADD3, C11orf87, S100A5, CCDC169, FXR2, CACNA1E, SNAPC4, ATP6V0D1, SREBF2, TSHZ3, PRR13, DEK, VAV2, SHB, SRRM4, FSIP2, PIP5K1B, FAM90A7, TENT4A, UBTF, PPRC1, FAM90A1, DDX3Y, ENG, CCNL1, PARP15, RSRC2, NEFL, DAPK3, NCKAP5, SOX4, KCNMA1, SCN10A, BRD2, ABCC6, NBPF1, TSPYL2, GPATCH4, RSRC1, NUFIP2, GRM5, FBXO4, ARID3B, ASH1L, RTTN, BCLAF1, MDFI, H2BC3, CCDC186, ING3, DDX23, NPAS1, INTS12, KDM4B, MAX, DDX43, RASA2, RNF126, ALPK2, RLIM, EXOC3L4, TTF1, IRF9, PAPPA, OBSCN, OTOP1, FGD5, RGS12, H2BC11, NKAP, HECTD4, UBE2E1, PIK3C2A, FRY, MRTFA, LIMK2, ZNF644, CD8B, SAFB, OR10AD1, UBAP2, C2orf78, ZNF653, PRSS35, CDCA7L, SOBP, BRPF1, NUMA1, RBM15, BLM, SERTAD4, SRSF4, NAP1L3, SFMBT1, GOLGA7B, HSPB7, STAU2, U2SURP, NAF1, BORA, PPIG, TRA2B, TFEB, ARHGEF12, USP24, AFAP1, BFSP2, CENPQ, SRSF8, STK25, GJA8, HERC1, AJAP1, FAM90A14, DDIT4, XPC, CLMP, FOXF2, NOL6, PROSER2, ENGASE, CLMN, BCL9L, TWIST1, RSF1, CLOCK, ZNF800, GRIPAP1, KIF13B, ADD2, ZRSR2, NOP2, JCAD, ANKLE1, ITPKB, ZNF385B, F11R, TSBP1, CLN3, KCNT1, FAM227B, CEP112, TSHZ2, IRAG2, PDZD2, DST, TRIP12, NSMCE4A, FXR1, PCF11, SPTBN4, ATRX, NR1I3, MCM4, H2BC12, ANLN, SPATA31E1, PLEKHA1, KLHL1, FAM90A23, SOX11, NPY5R, CLK2, H2BC21, ZMYND8, SYNJ1, MAST4, FGF10, TBC1D16, RASGRF1, CIRSR, GON4L, CENPU, CASKIN1, DDX3X, CACTIN, MAGEB6B, PKHD1L1, SHANK1, ZNF74, H1-5, MAGEC1, FOXI3, PRPF40A, LENG8, WNK4, KCNH2, KRABD3, CPEB3, DMTN, ELFN1, NBEA, INCENP, RASA3, DEPTOR, MLLT1, REXO1, RIMS2, PCDH12, LUC7L2, KIAA1586, IL9R, OTOG, SCN1A, CLASRP, CBR1, RNPS1, PCLO, UBAP2L, PHLPP1, NCKAP5L, TPBG, PROK2, EDC4, SHISA2, MAMDC4, SRSF7, SHE, LEMD2, ATR, HOXD13, RAP1GAP, CNKSR3, EXPH5, BRD3, PTK2, APC, HEXIM2, NOX5, COQ2, SMOC2, CCNL2, ITK, CDK12, KMT2A, FAM9A, SQOR, PRKD2, TRPV6, MUC5B, CCPG1, SRSF12, PHC2, LBR, BCL6B, OLIG2, FOXR1, CWC22, CHERP, BRPF3, TNIK, PITPNM2, ANAPC2, H2BC13, MEPCE, KCNN2, LRTM3, ANKHD1, ZNF180, GTF2E2, TRIM24, NPHP4, RPRD2, PHLPP2, PLEC, SNCAIP, SCAF4, VIM, H2BC17, ZNF281, NUP133, SREK1IP1, PIP5K1C, DNASE1L3, CENPB, SLC9A7, GPRIN1, KIF3C, XRN1, CAMK1G, CDK13, METTL18, RBM27, CDSN, ARMC3, PTPN6, KIF9, EAF2, MAST3, ATP10A

Column: 41598_2017_5960_MOESM5_ESM.xlsx-Supplementary_Table_5-Unnamed_259
Caption: (PKSP) search to identify novel putative substrates of these kinases. The resulting search produced 1234**5**  Supplementary Table 5
Genes (1998): CSRNP1, FTO, BCORL1, CHERP, ZYX, H2AC4, FAM133B, CUX1, SOCS1, PHACTR2, PARP1, SRSF10, CCPG1, INSM2, ATXN7L1, CHD2, PLK4, OBSCN, OR8A1, MLX, BUD13, H2AC20, CENPC, HUWE1, PAXIP1, TTLL9, SALL1, POTED, CSMD3, PARP12, MAGIX, LRCH2, ROS1, ZNF611, CACTIN, DRG2, LTN1, NPAS2, CD300LF, ING3, EIF2B3, SCN10A, MAGEB16, H1-1, ATG9B, DDX17, RNF111, FNDC8, RGMA, ZNF503, PCSK6, PTPRN2, TNRC18, TKTL1, CLN5, WNK4, TMEM201, AMBRA1, PKD1, YTHDC1, FOXK1, GJA3, SIX2, GMPR, ZSCAN29, STAG1, PRUNE1, TOX2, IST1, BCL6B, INTS12, RBBP8, MYOG, LYSMD4, PHKB, NHS, SNPH, ZGRF1, PCDH15, TCF12, YKT6, ZNF706, PCLO, MAGEC1, BLTP1, ZNF443, LAMA5, THG1L, DNAJC4, NPAT, OSGIN1, GBF1, AFG3L2, RASSF7, C1orf116, KBTBD6, PRELID1, TRRAP, FRAS1, KRT16, TNFRSF8, CCNL2, ZFHX2, PHRF1, HLA-DQA2, ANO1, NCOR2, KDM5A, MYCT1, MAP4K3, SRSF5, SLC19A1, IL17RC, CHIT1, SLC9A6, NRG3, RAPGEF2, TNFRSF1B, ACACA, RASSF1, ZNF251, PER3, ADRM1, PNMA8A, SLC22A5, ARGLU1, SPATA31H1, TMCC2, KMT5A, ZBTB2, ZNF586, FAM171A1, ARID1B, SLC38A10, RANBP10, RIPOR2, DCHS1, SNAPC1, OAZ1, ZNF615, BACH2, LIG4, KIF26B, AFG2B, MEX3C, FCHO2, KBTBD8, CNTN5, MCM4, PRRT4, PDE3A, RBM15, EGR1, SPO11, MYCBP2, GRAMD2B, NBPF1, SLX4IP, SORL1, ZBTB1, MYO16, GRB14, FNIP2, VCPIP1, RAD54L2, EVC2, SRP68, CLMP, KRT13, EDC4, BAIAP2L1, EIF3CL, ALDH3B1, MAGEB4, LUC7L3, AKAP8, RBMS3, ZNF366, SPATA4, DTNB, DUSP16, SRSF4, SPAG8, ZNF782, GYPE, IQGAP2, DIRAS2, RNPS1, FSCN1, SYNM, KCTD12, KCNK5, CHAMP1, PITPNM2, H2AC1, AR, SPATA31G1, ASPM, NPHP1, LRRC42, POGZ, PCDH11Y, CACNG2, TIE1, ZSWIM8, WWC3, NRM, NEDD4L, CSMD2, ZNF837, UNC5D, ZNF180, ZNF728, GPD1L, GLYATL1, KLF4, H2AC12, CCDC74B, TRPV6, HOXD9, SPAG17, ARFGEF3, ZNF689, KIF1B, NEDD9, KRCC1, ZFPL1, RBM39, BAZ2B, CEBPG, CCNT2, JSRP1, FAM193A, WDFY4, FILIP1, ZNF302, ESPN, CTCFL, SCML2, RFWD3, KDM4A, PRP4K, ZNF266, ZNF236, NUP54, TRO, MYH1, APOBR, NBEA, ORMDL1, PARP15, TECPR2, ARHGEF5, CUX2, SH3BP2, DIP2C, DRP2, ROBO3, RAD51AP1, ORAI1, PHF2, ATP6V0A2, GLCCI1, HAPLN3, TLE1, LMF2, MAGEA10, PPWD1, PROM1, FYTTD1, ZNF891, ZRSR2, NPAP1, CCDC60, GYPA, E4F1, WBP11, DPYSL5, EPS8L1, TP53BP2, SCAF4, FBXO16, PHC2, ZNF70, TUT7, ITSN1, WDHD1, CEP170B, MCPH1, NAV2, ARHGAP39, OR7C2, ADCY5, MYO15B, EXD2, VAV2, WNT10A, CDKL3, MTMR14, HSFY1, ZFAT, SPATA31F1, DCAF5, MN1, LRP5, HECW2, MARCKS, PHF1, ANO8, ARHGEF17, NRDE2, WHAMM, MUC3A, DNMT1, CEP170, POU6F1, TCHP, AGAP2, KCNQ1, ZNF790, NUP133, SHE, ABI3BP, TMEM179B, BSCL2, ARAP2, SFSWAP, MUC2, NHLRC3, RRBP1, ZC3H4, TRPM1, MS4A15, AFF4, AFTPH, CACNG4, ZNF823, ANKLE1, RAI1, NHSL1, CWF19L1, STAC, IGDCC3, OSBPL5, ARID1A, LYSMD2, TACC2, ARID4A, MSS51, JMJD6, ADGRG4, ADH6, AQP12A, BHLHE22, GNB2, TMEM74, NKX6-1, TMEM184A, SRSF6, PGBD5, FLVCR2, ATPAF2, BFSP2, CLK2, HOXA10, SPATA31D1, GABRA2, STRA8, ZNF556, CGN, FAM193B, CYGB, WDR89, GPATCH4, ST6GAL1, FAM161A, JPH1, GATD3, ZC3H18, CACNA1G, DIAPH3, OBP2B, KTN1, TCN2, CCSER2, LRRC36, CGNL1, TICRR, HOXB3, DUSP11, CELSR1, KRT72, FAM221A, LENG8, KRT14, SCN2A, FGD5, MED12L, RPS6KA5, ZFR, NAF1, SIPA1L3, SPAST, YME1L1, ZNF709, NSD2, MMS22L, NPEPPS, SCAF11, PIM3, ANKS4B, WNK1, FCN1, SNRPF, TUB, DHX29, LCA5L, SH3PXD2B, OSBPL11, TBCK, JUND, NFE2L1, GNB4, TMEM191B, SLCO1A2, PCDH1, PLEKHA2, EXOC3L4, NOL6, ESCO2, BTK, MYO15A, CYTIP, FOXC1, FSTL4, HMGN5, WFIKKN2, ZNF121, POU4F2, ZNF14, TEAD2, SRRM4, MED19, SMPD4, CAP2, SSRP1, PRKAR1B, TMF1, EPRS1, TDRD6, GPR179, PCDH7, CGB7, ZNF808, IGLL1, TMEM39B, SLITRK6, SOX11, ATL2, DCLK2, ATP13A4, ANKRD11, KDM6B, BANK1, TPGS2, PPP2R5D, BBS7, UTY, ZNF778, SMOC2, ABCB1, COL27A1, ZBTB22, AQP12B, FAM13A, C2CD2, MON2, NTPCR, ZNF160, ZNF133, SHB, CWC22, KRABD3, DLX1, STARD8, ZNF517, LZTS3, FSIP2, PEX6, TAF10, DNAJB2, ZNF442, ANK3, PRTG, PPP1R9A, NOL4L, OTX1, BRDT, IFFO1, KIZ, OLIG1, MED13, ARHGAP45, TFEB, TFEC, CNTN1, TMEM181, ZNF469, MRPL52, ZSWIM7, SERPINH1, PRRX2, GPRIN1, DDX42, SETD2, NDST3, DSP, CCNL1, TTC3, MICAL2, SLC7A14, ASPH, H2AC18, NYAP2, MARK2, CFAP54, ATG16L1, HLA-DQA1, ZNF813, CCNT1, TTC28, CLASP2, PLEKHO1, NCKAP5, NINJ2, ATAD2B, VPS53, MARVELD2, HP1BP3, MAP2, NR4A1, USP54, MAVS, GNB3, GBP3, ZNF830, OLFM4, ZNF596, SLC25A24, TTC16, CAPN13, ITK, SRRM1, C2orf42, EIF4ENIF1, KCNN2, SYNGR3, UNC13C, SLC38A1, CHD4, VPS35L, LUC7L, IL1RAPL2, NID1, ANKRD6, CMTR1, CXCL10, REV1, PRRC2C, SREBF2, KDF1, USP36, CLCN2, LLGL2, TUBGCP4, CYS1, CHI3L1, GPR161, POLR1G, MITF, DCAF16, CREB3L4, PCNP, GJA1, MYRF, PCDH12, HIVEP3, TMED8, ZNF799, MMP21, EHMT1, HIRA, DNHD1, FMNL2, NSMCE1, CNR1, PRB1, NAP1L3, CUL9, MIER1, UBN1, ZNF528, VCF1, C2orf78, CHODL, GNB1, PLXNB2, ABCC12, TGIF2, FIGN, PUM2, MED26, MUC5AC, GARNL3, SCNN1A, PPRC1, EAF2, DDX5, TRARG1, SON, NDE1, SH3PXD2A, DDIT4, AFF3, MAPK15, H2AX, TACC1, ARHGAP33, RASSF5, FA2H, PRDM6, CTDP1, STON1, BRPF1, HPS1, FOXF2, IL16, LINGO3, PHACTR1, NUAK1, SPATA31C2, TCOF1, APC2, ZFC3H1, CAMSAP3, WBP4, ASCC1, INO80, FXR1, KLF12, RECQL5, RYR3, TDRD7, AKAP17A, TFRC, CEP350, SLF2, PDLIM2, C1orf198, BNC1, RRP15, TMED1, ZNF676, NKAP, PPARGC1B, RBM27, HSPB7, LY6G6D, YAF2, TCF4, BAD, ADAMTS9, TC2N, RSF1, KCNMA1, MAP4K4, MLLT1, KATNA1, DVL1, HRNR, ATAD2, PTPN12, KMT2C, GPD1, H1-0, NOTCH2, NEDD1, NOP56, ZNF530, FRMD7, L3MBTL2, FIZ1, ZNF675, BCLAF1, CDC25A, DDX3X, LSM11, POU2F1, RGS17, REV3L, KAT2B, HLX, GLI1, ZNF845, SREK1, STOML2, CLMN, PSMC1, MUC16, PRB2, ZNF614, CPOX, FAM76B, NR1D1, GTSE1, NDRG4, ZBED4, SYNPO2, POLR3B, PCF11, TOP2A, FAM186A, MYC, PCNX1, EPHB6, EMC7, LBR, CDKL2, SGO2, SPRED3, CPAP, SOX3, MUC19, PKP3, ZNF235, KBTBD7, PPHLN1, SBF2, SAFB2, AFF1, PTPRZ1, HMGXB3, DNER, PRICKLE1, NACA, USP37, IFRD2, ZNF391, THRAP3, PDE4DIP, IRF2BPL, FREM2, CHIC1, PWWP2A, PRPF40A, HYDIN, CHD9, KMT2B, KRT5, BTBD8, SSTR2, KIF26A, ZNF26, DOCK10, SVIL, ARL6IP4, SPATA46, MAGEL2, FMN2, OTOA, LAG3, BBS12, FGF12, EIF3H, P2RY4, SPMIP7, ZFP91, TTC14, DNMBP, SPINDOC, PABIR2, ADGRG1, IRAK1, GBP2, EPB41L3, SBNO1, KMT2A, GALNS, AVIL, ZNF483, RBM19, MORC3, HDGFL3, ZNF454, PRKD2, PPM1K, SPATA31E1, FHOD3, SPHKAP, TBX18, ANAPC16, SLC1A3, JADE1, BAAT, USP24, CUL4B, PPP1R3A, DNAJB6, GCN1, CNPY3, DIDO1, CCDC169, MEX3A, L2HGDH, TWIST1, ZNF429, PALLD, FER1L6, LONP1, KIAA0825, ASXL1, ZNF347, SRPK3, ITGAX, MAPT, TNRC6B, HOXD13, MYOM3, ZNF211, UBE2E1, GIT1, SMPD3, ZNF239, GMPPA, PSMC3, NUDT5, ASH1L, CLIP4, ROBO4, NEBL, FRMD4A, ADAM15, DDX46, SPACA7, AKNAD1, FAM133A, FLG, CAGE1, LRIG2, TMEM70, ZNF670, NUP214, BIN2, SPTBN4, MACROH2A1, CCDC71, EIF3C, SMG1, POU6F2, MUC12, SNAPC4, KLHDC8A, SPATA31A1, DES, UBAP2, PRR13, ANAPC2, TP53I13, KDM4B, PROSER2, ESYT3, ROBO2, DNAH14, SCNN1D, MYO18A, TMEM59L, PTPRG, MYH2, GOLGA3, CC2D1B, KAT6A, KLHL25, MAP4, LURAP1L, SHISA2, PKN1, ZNF225, CHRM3, TLE3, HOXB13, RSRC1, CD99, GOLGA8F, DNAI2, PNISR, ZNF439, ABI3, LLPH, FBLL1, KIAA0753, KCNU1, HIPK2, SPRY2, BTBD1, NUMA1, BNIP3, RNH1, ARID4B, ZMYM5, MTSS2, TMEM131L, MTPAP, KMT2E, ABCC2, GAS1, KISS1, DBF4, HRK, PHF6, DFFA, PXN, RYBP, ZNF865, KATNAL2, SZT2, CLCN4, FAM174B, DCDC2C, CDK11B, ZNF135, SRSF12, PLPPR3, SCN9A, BLTP2, ULK1, TUBB6, UPF3B, RUFY2, PRDM2, REM1, MAGEB2, CDKN2AIP, ZNF563, SNX30, SMCR8, C2orf15, ARID3B, TMTC2, ZNF655, OPRPN, WAPL, CAMSAP1, EML4, C6orf132, CCDC27, HEYL, RPRD2, ABCA7, TCTN3, BAIAP2, RAP1GAP2, DAB2IP, KIAA0232, DUSP26, H2AC11, PRR14, DBNDD2, DLGAP1, PKN2, RIMS1, KAT2A, ARHGAP32, KRT80, SLCO4A1, SAFB, ZNF878, CNKSR3, DUSP8, CBLC, SEC14L1, HIVEP2, WRAP53, KDM1A, CCDC74A, TCF20, ZFHX3, DOK5, PAX2, HEY1, TSHZ3, NT5C1B, CDC27, AMOTL1, DAB2, HASPIN, CDH17, PLEKHA4, C7, POLRMT, MCM10, HOXB5, TEAD3, SRPK1, PPP1R13L, DENND4C, PLEKHJ1, MAS1, NRP1, HTT, RALGAPA1, SDAD1, DMKN, GRM5, RPAP3, CACNA1E, AJAP1, GFOD1, ACACB, DST, AHNAK, TNFRSF10D, TGFBRAP1, ZSCAN31, CIC, E2F6, ASIC3, DNMT3B, RSL1D1, ARHGEF28, DDX3Y, FFAR4, SUPT3H, FNBP4, ARID5B, RYR2, PTPN22, NR2E3, PSTPIP1, ANAPC1, MEIOSIN, TFE3, FHDC1, EPG5, HOXB7, GJA8, LCOR, C2CD4B, SPEN, MYO5A, TAOK2, CASP8AP2, C2CD4A, PITPNM1, IZUMO1, RELN, LMNB1, SPATA31A3, MAP3K2, EPB41, DOCK2, CEP57, CDCA7L, ITSN2, SLAIN1, TMC2, MAP2K3, ASAP1, MIDN, MPRIP, NOSTRIN, CCDC116, HIRIP3, CCDC51, MYF6, LGI2, SH3TC1, MTERF3, FAM227A, FXR2, MYL5, FARP1, THOC2, KNOP1, SMARCA4, NKAPL, ATN1, ALDH16A1, H1-8, NRBP1, IQSEC2, MAP7D1, HSBP1, PATZ1, PRDM14, RLIM, PNPLA1, PREX2, KATNAL1, PHKA1, ADAMTS2, EPB41L2, SELENOS, GATA3, ZNF512, MTF2, CBX2, GATA2, SHISA3, SAP25, CAMKK2, TRPM3, MCTP1, ABCC5, SRCAP, OR7D4, SNTG1, ATG9A, BIVM-ERCC5, PRICKLE2, PEX5L, EML1, FRY, HECTD1, WWC2, RAP1GAP, MATCAP2, CASKIN2, XPC, NEK3, IL9R, WWP1, NAB2, SIM1, RBMXL2, RGS12, GPR153, SRSF2, TIAM2, MPP1, SIPA1L1, PGLYRP2, B4GALNT1, WHRN, CMIP, SP4, PRPF40B, PRR16, UBE4B, TBC1D1, CTTNBP2, FAM199X, LIN28A, SH3RF2, LOC102724023, UBE2J2, HTR6, PPP1R16A, FAM124A, C1QTNF6, KIF9, RALYL, PRSS23, MCRIP1, BPTF, LZTS2, SYBU, ERF, PLEC, STARD13, ARHGAP5, CDC5L, TPR, CLOCK, DACH1, PDIA4, GRAMD1B, USP31, PLEKHG3, EXPH5, CFAP97, HPSE, FOXL2, SHC1, JMJD1C, GJA10, HDAC9, AGER, ORC4, IFRD1, FAM110B, ZNF804A, AHR, DLEC1, BOD1L1, ZNF415, ZNF703, SEC16A, MBD6, CD44, OTUD5, GJA5, PHF3, SYN2, BCL7B, DDX23, PIGN, SSC5D, TMEM132A, ATXN2, TNFSF12, ZNF408, PSKH1, PTOV1, OSBP2, LIN52, NECTIN4, ZNF669, HBP1, PHLDB1, ZFP1, IFI30, CGB2, SUGP1, CLIP1, GAPVD1, MECOM, PKD2, NME4, EGFL8, MIDEAS, AHCTF1, TLL2, MUC3B, STAG2, COBLL1, RPS6KA2, UMODL1, ALMS1, ZNF57, KRT4, RIMS2, HMBS, GPKOW, AJM1, MUC20, GSK3B, TMEM52, OSBPL9, LRP6, MAP3K14, S1PR5, CCDC85A, PLCG1, PIP5K1A, ZNF132, ANKRD36C, KAT6B, NEK4, MUC5B, LSM14A, NTSR1, KRT71, CXADR, SPATS1, DDX21, WDR27, TMEM100, TSC22D1, SYCP2, KIN, ZNF281, SEC24B, ADGRG2, TXLNB, TANC1, TEAD4, INPP5J, BRD2, PDE2A, PCIF1, NPHP4, CCDC190, AKAP12, ZNF613, NHLRC2, ITPKB, S1PR4, SMG7, C2orf81, H2AJ, IRS4, CUEDC1, SYCP2L, XRN1, SPATA31A7, MYO9A, CCDC186, IQCH, PDS5B, FAM13C, CCDC150, PNMA3, ETV3, KRT27, TSHZ1, SLC9A7, TMPRSS13, ZFP42, TMEM40, GOLGA8B, ZNF541, E2F4, DACT1, PJA1, NUP153, DOK4, PEG3, GPATCH8, ANKS1B, LEMD2, RAPH1, PLCE1, CSNK1E, ABCA13, ADCY1, SIGLEC9, DUSP21, CAP1, PRDM16, CHD8, HDGFL2, SUPT20H, SLC5A3, SRSF11, CACNG3, NR3C2, ARHGAP44, CDSN, APC, U2SURP, WDFY3, SYTL2, THOC5, CSMD1, BAG3, CHMP4C, SCN3A, NPAS1, KLK10, ARHGAP22, ZNF592, SPECC1L, CLASRP, ATXN7L3, IKZF5, SHANK2, ARHGAP17, TMEM191C, BAHCC1, NOL4, CRAMP1, DNAH17, EML2, NKTR, OLIG2, GRIN2B, PLEKHN1, MFAP3L, WDR87, LIMA1, CADM3, SRSF3, VWA3B, CRTC2, MYO18B, SYDE1, KRT8, L1TD1, RPS16, MYO1A, ALAS2, ATXN7, ZNF729, IQSEC3, ZBTB4, ATXN7L2, ZNF699, ALG13, SYTL5, PHF20L1, ATP5MC1, ELOF1, STT3B, GPC1, MYLK3, MORF4L2, KIAA1549L, CEP192, GOLGA7B, ZBED1, OTUB1, C13orf42, ZNF90, FGF10, TTLL3, MBD5, CCNE1, PDE3B, CAMTA2, COG1, PKP4, RPL8, ZNF250, FRYL, PGR, DOK6, TPRG1, IL20RA, KIF3B, PMPCB, ZNF44, TSPYL5, BICDL2, GTF2IRD1, SP8, MASTL, BRCA2, TRIM25, VPS13B, KLHL1, PCDHB12, TSPOAP1, PI4KB, METTL14, ZNF761, RAB3GAP1, CERCAM, LRFN2, FGF8, SORBS2, MYH14, SETD1A, EXO1, NRXN3, ARMC3, HADH, TTBK1, MAP3K1, MLLT3, BICRA, POU2F2, NEFH, TMEM121B, CLPX, PARP4, POR, GATA5, SMURF1, STAR, IRF9, SOX1, ZSCAN32, SRRM5, NET1, CEACAM21, RASSF10, MUC17, PTGDR2, NOTCH1, PLCH2, KLHL7, ZNF318, UIMC1, AGFG1, GIMAP7, SOX4, CAST, BAZ2A, LOXL1, TRA2B, PACS2, CD19, PRG4, ISCA2, CMYA5, BOD1, CTTNBP2NL, PLEKHG1, PRKAR1A, PTPRO, IGSF9B, SYNPO, ZNF230, PARP8, ICAM3, ZC3H3, PAPOLA, EIF4G3, TMEM214, ANKRD33, C4orf50, PRMT2, MVB12A, PRKCI, EIF2AK4, GCG, RASA2, ESYT2, HOXA1, CDC42EP4, AKAP11, SPATA33, HECTD4, SALL4, CCDC80, TOGARAM1, KANSL1, MLLT6, UNKL, NEURL1B, MECP2, CABIN1, ELAPOR2, TJP2, NALF2, TNIK, CPNE8, CD86, LUC7L2, RNF212B, NT5DC1, PPEF1, EIF4G1, PLEKHA5, MSH6, RBBP6, HRH4, PHLPP2, EPS8L2, STBD1, CAMK4, KRT35, ELFN1, ANKRD17, BDKRB1, OSBPL10, SPATA31A6, PDXDC1, COPS7B, CCDC61, AP4E1, SCAF8, KCNJ3, SMIM18, JCAD, GREB1, ZNF654, USP28, IFT88, RALGDS, GPHB5, DLC1, EPS15L1, SPTBN5, LRTM3, REXO1, ATF7, TPBG, HIPK1, ZRANB2, NR1I3, BRWD1, FAM149A, MAP3K11, WDR88, ATRX, AMER3, ZEB2, KCTD2, SPRED2, TNKS, CC2D2A, TNFSF15, PATJ, GCFC2, OR9G4, ZNF792, H2AC7, CPSF7, BLM, TMC8, LY6G6F, TDP1, UQCC4, DNAJA3, ZNF805, CARMIL2, COL5A1, ERCC5, CIRSR, CYP26B1, PHIP, SELENOV, AMMECR1, INSYN2A, LPA, RETREG3, ANK2, SLC26A8, LRP12, EXOG, IRS1, ZNF679, ATF6, PPIG, UBE2O, UNC80, ACIN1, ESCO1, NRG2, EPB41L1, GSK3A, PKHD1L1, TOP1MT, ABCC1, SPCS2, ARHGAP27, STARD3, SLC23A1, CSDE1, ZNF264, ZMYM2, RNF126, POLR2F, KCNA4, ZNF106, SPAG9, AP4B1, MEOX1, MEX3B, GTPBP2, CDKL1, NUFIP2, MTDH, SNX17, TBX1, CCDC39, NKAPD1, MYH10, VAX2, CACNG8, MUC6, NDUFA6, TCF3, SPOCK2, CNNM4, MPHOSPH9, NAV3, LRRC41, NAA35, PNN, SNX15, ZNF23, ATOSB, AHDC1, RBM15B, SLC2A6, TOP3A, WNK2, PPP1R16B, CILK1, C11orf16, MFN1, PLEKHA6, ERBIN, EEIG1, TBC1D22B, SPATA31A5, DLGAP4, ACLY, WDR4, ZNF672, DIP2B, ZCCHC10, FBN1, PROSER1, PRDM1, BRWD3, NOLC1, DIP2A, ZNF71, ATP8B4, MTX1, KRT1, EIF4B, CEMIP2, SRRM2, CHD1, TAB1, ZNF490, ZNF664, FASTKD5, SORBS1, PLXNA1, ARHGAP36, ZNF233, SRP72, UBR4, TRIO, NSMF, DKK1, RUSF1, AP1AR, MAP7, ZBED3, TNN, FHAD1, DNM2, CCM2, SRSF7, FOXG1, TPH2, SAMD14, ZNF544, STON1-GTF2A1L, TERF2, APBB1IP, ALPK2, ZMYND8, CECR2, ANLN, NUP210, GIT2, FCAMR, TEF, XRCC1, SLC12A6, DENND2B, ZNF816, MAP3K7, ATP2B2, ZC3H6, CLASP1, APBB3, HEATR6, RSRC2, ANKS3, GYS1, TAF4B, AFAP1L2, FOXM1, PRR19, ASPDH, WDR81, MYEOV, STXBP5, HOXD4, ATP8B3, KIF21A, STXBP5L, CEP89, MAPK8IP1, PPFIA2, SKIC2, PSMC6, APBA3, ZDHHC5, ABRAXAS1, GMPR2, SYNJ1, TTN, CFAP119, GAS2L2, SUPT6H, ZNF214, SRSF8, RASA3, RBMX2, PRRC2A, DKK2, RGS6, SH2D3C, TSBP1, PSMC5, ZNF668, CDK13, YY1, IGLL5, PDZD9, CCDC85C, NPLOC4, C1S, GTF2E2, H2AC6, QTRT1, TAF3, DQX1, POLQ, CELSR2, CHKB, INPP4A, SLC20A1, ERN1, IGSF10, SLITRK3, SCHIP1, SNED1, ANKRD35, PHYHD1, ZNF804B, XPO6, RPTN, MTERF4, CISH, DYRK1A, APOOL, NCOA7, CAMK2D, ZAN, SSH1, SACK1D, ECPAS, UBR5, GYPB, UBTF, SYNE1, NCAPD2, FAM43A, CACNA1I, SPRY4, H2AC14, MAST3, TCEAL1, LTB4R, ZNF765, TENM4, HERC1, H2AC25, SCAF1, KCNB1, CDK11A, RASIP1, GLI4, INPP4B, FAM53A, MAP3K12, MAP3K20, OSBPL6, BRAP, CELSR3, VCAN, DNAJB8, RSRP1, CCDC9B, ZNF608, CNOT3, TRIM24, HNRNPA2B1, RPS6KB2, SMTN, MUC22, ZNF207, FOXP4, JARID2, CPLANE1, PLPP6, ATOSA, KRT78, MYH13, SNRNP27, LIN28B, SNRNP70, BDP1, TRA2A, PNPLA6, KIF3C, SETD1B, PRDM11, ARHGEF7, ZBTB48, MAPRE2, PRKG1, STAB2, MACF1, MBTPS2, HSD11B1L, MUC4, TENT4B, TENT4A, BRD9, SCN1A, WNK3, MAGEB6B, ETAA1, STRN4, PLXNB1, PPP4R4, SLC4A2, MAP6D1, NADK, PYHIN1, LMNB2, KMT5B, RHOBTB2, CHD6, NIPBL, KIFC3, SASS6, SKI, N4BP2, PRRC2B, ZNF665, OAS1, DSG2, RPS19BP1, PGLYRP4, ANKRD36, LRBA, SALL2, SFI1, TEAD1, CLSPN, FREM1, DDX50, ITPRID1, ZNF609, CHD3, LTAP1, OXNAD1, SETBP1, HEG1, SOSTDC1, RIC8B, FGF9, H2AC21, PRPF38B, SH2B1, NCBP3, PCDH11X, FOXO1, RAB11FIP5, WWC1, TIAM1, TOPORS, APOL3, ZMPSTE24, SRSF1, SAMD15, PLEKHA1, MKI67, FBRS, MDFI, MAZ, PLEKHA7, OTOP1, HIVEP1, OGDHL, CTCF, AKAP10, CD109, MED1, MICAL3, CYFIP1, FN1, QRICH2, CYFIP2, TDRD15, PRUNE2, GRB10, ZNF534, UBTFL1, GPRASP1, ARHGEF12, ARHGAP21, KIF13B, CFAP46, MSL1, EPAS1, MFSD6L, KDM3B, GPD2, TBX3, KIF3A, PHC3, UNC13B, ZNF630, DNAI4, PSD, JADE3, WDR93, NRXN2, UBL7, SERTAD4, TOM1L2, SPATA31C1, FADD, MYNN, DENND3

Column: 41598_2017_5960_MOESM5_ESM.xlsx-Supplementary_Table_5-Unnamed_260
Caption: (PKSP) search to identify novel putative substrates of these kinases. The resulting search produced 1234**5**  Supplementary Table 5
Genes (184): SPATA6, KIF3C, GPR132, MTREX, SYDE2, RAB41, KIAA1549, SMAD7, PRUNE2, FXR2, ANK3, MYOZ1, CYTIP, FBLL1, CEP170B, PGLYRP4, PCDH15, AXIN1, SMARCD3, CAPN11, NHS, MYO18A, CABIN1, BRCA2, HMGN5, SPHKAP, PBRM1, MACF1, CHURC1, KAT7, PERM1, FANCL, P2RY14, CATSPERZ, REST, ATAD2B, CCSER1, SPATA33, RGL3, SF3A1, WAPL, GATA6, TWIST1, SLC45A2, SRRM2, SREBF2, WWP1, KCNMA1, MORF4L1, TDRD7, BAZ1A, PHRF1, KCNE4, HMGN3, PRPF40B, SPRED1, MRPL47, SYBU, BIN1, LRFN5, SECISBP2, FANCA, PDE3A, TTC3, USP31, TTLL7, CLSPN, ALDH16A1, ITM2C, CHAT, TOR4A, RPL37A, LEAP2, SYT3, RNF121, TCEAL1, SPATA22, CAPN9, TBC1D30, PTGER4, SRSF11, KMT2A, CXorf65, RANBP1, GRIK5, KMT2C, HEXIM1, ASB2, APOB, NODAL, TCERG1L, ATG9A, ATXN7L1, PHF2, RASAL3, CFAP58, DACH2, CPNE1, SASH1, GGNBP2, DGKZ, ARHGAP21, ZEB2, MORN1, MUC3A, ZNF532, CHGB, GPR179, MAN2B2, DOCK10, TSSK6, CFAP65, CEP57, TAF1B, ANKRD11, C2CD5, LRRIQ1, OR10T2, TRAM1L1, ATP8B2, ABRAXAS1, SFI1, GABRB3, ESCO2, NUP153, CENPB, CPLANE1, SUGT1, PROK2, SYNJ1, ZNF8, FTO, PI4KB, TTLL5, TMIGD3, RPS6, RBBP6, CCDC14, HMGN1, HEXIM2, STXBP6, ERMARD, TNFRSF8, NKAPD1, PRP4K, SAMD9, PTPRB, CTCF, SGSM3, RALGAPA1, PNMA8A, SKIC3, PCARE, KMT2B, USP45, CHD3, GABRB2, COX18, NKAP, SRRM4, PDE3B, TMEM132D, ING2, TTC23, MTF1, TMEM131, MRPS31, GTSE1, XIRP2, MAP7D3, ZMYND8, WDR7, ARAP2, ST7, ITIH3, PLCZ1, OR4C12, MYO9A, RALGAPA2, FSIP2, JCAD, ANKS1B, FXR1, ATP6V1C2

Column: 41598_2017_5960_MOESM5_ESM.xlsx-Supplementary_Table_5-Unnamed_261
Caption: (PKSP) search to identify novel putative substrates of these kinases. The resulting search produced 1234**5**  Supplementary Table 5
Genes (766): TTC14, CAVIN2, MAPKAP1, CNTN5, SLX1A, MXRA5, CDK13, PTPN22, SNCAIP, LDLR, EXOSC1, CFAP91, KIF1C, SPON1, RTN4RL1, NRXN2, ARHGEF33, TWIST1, PKHD1, RFTN2, RYR3, BRD1, B4GALT5, ARHGEF17, MAP1A, ZC3H3, CFAP45, SLC25A29, IL18R1, WHAMM, LRPPRC, B4GAT1, MCM3AP, NR1I3, CAMTA1, CTHRC1, BCLAF1, FARP1, WDR74, FAM90A23, COMT, BRF2, ARHGAP35, SIK3, KIF11, C2CD4C, FAM90A14, RAI1, TRPM1, KLHL1, L3MBTL3, PDHX, ARHGAP24, NEK10, PIK3C2B, GALK2, RMND5B, NPEPPS, HIVEP3, JAZF1, DDB1, NAV1, RGS8, ZNF275, IRF2BP2, PARD3B, ATP13A2, NUMBL, NRK, PML, DPY19L4, ZMYM1, PHF14, LIMK2, DOT1L, LMTK2, SOWAHB, HOXA11, A2ML1, AGO4, DAPK3, MED27, ZNF628, MAP3K11, ROBO2, NR4A1, KCNQ4, MAGOHB, ATP10B, IRS1, NALCN, TUBB3, PHF20, INPP1, MEOX1, BLTP3A, SFMBT1, SPATA2, DDX50, OPTC, TTBK1, ARHGEF19, INTS2, HMX2, CEP164, KCNK7, ZNF416, LAMTOR5, EXOC1, MAPKBP1, FGD5, USP54, PRP4K, FBXL18, PHLDA2, STAC2, ADAM10, PXN, MROH2B, PPARGC1A, TRAM1L1, ZNF239, FAM90A26, PSD2, ZNF507, OSBPL1A, PDE4DIP, SLC25A40, HOXD4, FAM90A7, MTNR1B, DNAJB12, ARHGAP6, SLC25A17, CYP2A7, DYNLT5, KMT2D, TCAP, CYTIP, KNTC1, JARID2, KCNIP1, PPP1R9A, GTF2E2, RPS6KA1, GRM7, KIF3A, EIF4A2, LRWD1, POU4F2, SRSF2, USP43, ACADL, SETBP1, SELENON, MAP3K21, NFRKB, PCNX1, RPRD2, LRRN4, MAST3, SAG, GPR18, OR10A4, TSHZ2, SACK1G, TMIGD3, PI4KB, STAP2, ZNF638, AGAP2, GSS, AFF1, ZNF763, SMPD3, FNIP1, MCPH1, LMNB2, MAPT, EIF2AK3, ANKHD1-EIF4EBP3, ZRSR2, OR8A1, CNKSR2, FRMD7, GALR1, FFAR1, SH3TC1, AGO3, ANKRD17, MYCT1, C19orf47, CBY1, FRMD3, KXD1, OSBPL9, LRRC38, RIMS1, FAM228B, DDX24, ZFP92, GABRB1, TTC31, NUMB, SGTB, TTC21B, TASOR2, ZFC3H1, SRSF11, IGFBP7, CAMK1G, MYCN, SPEG, VIM, ARHGEF7, CADPS, TACC2, ANKMY1, RPS6KA3, TMEM43, CCDC39, B3GAT3, SLC22A12, SMG7, MAP9, ALPK3, CWF19L2, YTHDC1, UCKL1, VPS26B, UNK, ZNF518A, PAK5, ENTREP2, WNK1, BRME1, KHNYN, DMXL1, SRSF8, CFAP54, LRRC36, UTF1, SPRY4, ZFHX2, SLC9A3, KIAA0930, TECRL, USP28, DEPDC5, ZNF609, MGAT1, WHR1, DENND5B, HNF4G, SF3A1, PRPF38A, SLAIN2, PDZD2, DMWD, MCTP2, ADCY1, PKN1, SEMA6A, RTTN, BIN2, SEMA5B, JCAD, TLR8, STKLD1, NCOR1, TP53BP2, SRRM4, MAPRE1, PGK2, ACAP1, SLC35D2, ZNF729, PTPN2, GPAT4, PGK1, ITSN1, GFM1, PIP5K1A, FAM90A10, GABRB3, B3GALT4, FBXO16, TRPV5, PRPF38B, FAM186A, S1PR5, NEXMIF, TOPORS, LRRK2, THOC6, RREB1, LRRC56, ZCCHC10, NFKBIB, SPDYA, PHACTR1, NOL6, EDRF1, DAG1, PAK6, RNF213, ZNF318, TCEAL1, GRIN3B, HCN4, PPFIA1, SEMA6C, GPR176, SUV39H1, CDSN, SRRM2, CAMSAP2, DYRK4, RNF157, DENND5A, BEND7, CREBZF, C11orf96, LIG4, KCNA4, KLC3, TMC2, ZC3H13, MPHOSPH9, DNAJB5, ZNF750, GREB1L, NADK, SLC47A1, BAHCC1, BRD2, SLC35A4, ITSN2, PRELID1, WNK4, SUMO1, RIMS2, KANK4, PRKD2, NUSAP1, ARID5B, TRPM8, IL15RA, CABP1, MMP14, PAM, NRXN1, TTN, CDC6, USP53, COL6A2, TSPEAR, GMPR, INTS3, SH2D4A, SETD1A, MYH10, ARHGAP45, ZNF485, LGR4, CACNG4, CDCA5, PCGF3, INO80, PHC1, GABRB2, PPP1R1C, INPP5J, PPARG, MICALL2, KLF15, TBCEL, INSM2, RNF111, KDM2A, CCDC88B, FRMD4A, ZNRF1, ZNF517, RASAL3, SPTY2D1, BUB1B, HP1BP3, MYO18A, DPPA4, EPS15, GRM4, DDX42, KIF3B, SCARF2, ZNF514, POU2F2, SPP2, UNC13D, C6orf132, GMPR2, C1orf94, UNG, R3HDM2, CACNA1H, ARID1B, DUSP26, CCDC17, CHL1, CHST3, CTRB2, UBTFL1, TDRD6, TATDN2, IGFN1, NRDE2, ARHGAP32, TRPV6, TMEM198, CACNG2, CEP350, HSF4, AGO2, XKRX, APBB2, MYH11, GSDME, FAM90A1, RNPS1, CNBD2, TLR7, ST3GAL1, RPUSD3, BRWD3, RPUSD1, GPRIN2, TBC1D10B, ASXL1, SRRM1, ARHGEF4, PLCB3, RNF6, LRRFIP2, DST, SACK1B, LIMA1, PTCHD4, GCNT3, ZNF574, JRKL, PCBP2, RARRES1, MTBP, SLX1B, FOXO1, SACK1H, SAMD12, ODF2L, LRRC41, FAAH, PTGES2, KEL, SZT2, PTOV1, SRSF3, PRRC2B, IFNL4, FLNA, FANCE, RAPGEF1, MAST4, KCNJ16, SRSF6, RAPGEF5, SRGAP1, PRICKLE2, FNDC1, TIRAP, PANK2, FTSJ1, FAM193A, RNF10, CDKAL1, TBC1D16, CFAP46, CNTNAP2, MBD1, NOL8, HAUS6, PACS1, COL6A1, IL9R, CUL4A, SYNE1, CKMT1A, OR1J4, SPSB4, HMG20B, ZNF554, HDGFL2, COL17A1, MUC12, SRSF7, CREB3L2, ODF4, ESCO1, PRR15L, SGTA, MINDY4, CRTC2, AMBRA1, MAP4K5, DGLUCY, CYP2A6, SEMA6D, NR2E3, ANO5, RAPH1, CYP4B1, CSTF2T, PPP4R4, ATP5F1B, ZNF101, EXOC3L1, NPAS3, PCSK6, U2SURP, UNC79, FAM90A8, CTRB1, MATN2, ERCC1, LCORL, ST6GALNAC1, KLHDC7B, ANO2, ARHGAP9, RASSF5, PKDREJ, ESCO2, NIN, CPT1B, WWC1, MACROH2A2, ZC3H12D, ADGRG5, EIF4A1, NIPA1, SCGB1D4, BHLHE23, CACNG8, BMPR2, ITPKB, RASA2, ANKS1A, ZDHHC8, SACK1C, ASPH, NOCT, KCNH2, TTLL5, INPP4B, USP31, SERINC4, CTSA, ALDH16A1, ZNF415, ZNF500, RSRC1, BFAR, SOX30, SLC4A1AP, CHD8, ALDH1L2, TET3, SOS2, CXorf65, PCDHGC3, UBN1, KIF13A, KCNH4, PEX1, PHLDB1, FHIP1B, OBSCN, NR0B2, TNRC18, SIPA1, GRM8, URB2, SMOC2, FANCG, CHD9, RICTOR, MEPCE, SGSM2, THRAP3, ARHGAP30, PHLPP2, NKAP, LRRC71, DACT3, PDE3A, MUC6, SMCHD1, NHS, ATF7, EOMES, SH3PXD2A, VASH2, SREK1, NUP133, ESR1, CADPS2, LMNB1, KLC1, MYO15A, REEP4, ZSWIM9, SPATA31G1, NPHS2, SRCIN1, TRIO, SLC25A21, CACNG3, FSD1, WNK3, DHX30, PLCH1, TLR9, KCNQ5, SMARCD2, DKK4, GRIN3A, HPS6, CYB561A3, C7, UGT3A2, PTH1R, DNAH17, CASKIN2, JRK, PEAK1, CIC, IER2, SON, USF3, CTRL, NLRP5, RIN1, HID1, IDE, ZNF483, RNF133, HTT, SH2B2, SYBU, ANKFN1, BCL3, MTMR14, CDK12, CACNA1E, POR, SORBS2, FAM13B, CLASRP, PRDM2, SORBS1, TRIP12, ZFP91, SH2B1, MRPS7, KIFC2, GPR158, YAE1, LRRC8A, NEB, TMEM183A, KRT27, PRR30, SMARCA5, FAM151A, TMEM130, PIWIL3, TNNI3, WNK2, ADCY7, TMEM236, GALNT3, BRD9, COL9A2, SCN10A, AJM1, HYDIN, SLC25A12, MS4A14, SPATA20, APC, UBR5, PES1, COL6A3, RUSC2, RLIM, SYN2, SNRNP70, RPS6KA2, NUDT14, CCDC18, STIL, RIT2, POMZP3, TERF2, FNIP2, SLCO3A1, PRUNE1, SETX, MRGPRD, EHHADH, TMEM237, PIP5K1B, PLEKHN1, INA, BRD10, PPARA, IGF2BP1, ZNF689, MT-ND1, DGKZ, DNMT3B, ARHGAP31, LIG3, FAM90A9, STAG3, OR8D4, BAZ1A, DIDO1, SSH2, C2orf80, ZNF180, ANPEP, ZMYND8, SHISA2, CLK2, PPP1R8, PHF12, ANKHD1, HSF5, ALX1, ARHGEF40, RPL10A, MXRA7, MIDN, ERMARD, CXorf49, TPP1, APOA5, RALBP1, CYP2A13, DUS3L, RPS6KA6, DUSP9, VWA1, FSIP2, RBBP6, IFI35, MINDY3
